Paper: PMC6006236
Gene lists read by software from the paper's tables and supplementary files (Rummagene). Names were converted to human gene symbols, whatever the organism studied; row order is not kept.

Column: 134_2018_5247_MOESM1_ESM.docx-1-Marker
Caption: Supplementary material 1 (DOCX 63 kb)
Genes (5): C5AR1, CD4, FUT4, IL7R, CD14
